Paper: PMC12589939
Gene lists read by software from the paper's tables and supplementary files (Rummagene). Names were converted to human gene symbols, whatever the organism studied; row order is not kept.

Column: crc-25-0329_supplementary_table_1_suppst1.xlsx-Table_S1-Table_S1_List_of_gene_Fusions_with_FDA-approved_therapies_in_relevant_indications; crc-25-0329_supplementary_table_8_suppst8.xlsx-Table_S8-Table_S8_Fusion_partner_counts_per_analyte_and_driver_gene
Genes (8): NRG1, RET, BRAF, EGFR, ROS1, FGFR2, ALK, FGFR3

Column: crc-25-0329_supplementary_table_8_suppst8.xlsx-Table_S8-Unnamed_1
Genes (57): INA, VCL, ATE1, TACC3, SLC3A2, BICC1, SND1, SCAPER, TACC2, CTNNA3, TPM3, SLMAP, CCDC6, STRN, NRAP, CDYL, TRIM24, CD74, SLC45A3, FILIP1, SEPTIN14, ETV6, SDC4, EML4, TMPRSS2, ACP3, SLC34A2, RAD51, EGFR, TPR, ZC3HAV1, AHCYL1, SHTN1, KIAA1217, CLTC, MKRN1, TNS1, AGK, KIAA1549, DCTN1, ATP1B1, PCM1, DCBLD1, SQSTM1, LMNA, EZR, SPTBN1, G3BP2, KANK1, ZNF532, UNC5D, APP, RBPMS, NCOA4, VTCN1, KIF5B, WAC

Column: crc-25-0329_supplementary_table_11_suppst11.xlsx-Table_S11-Table_S11_Fusion_counts_by_FDA-approval_status_Indications_with_2_or_fewer_fusion-positive_patients_have_been_grouped_into_Other
Genes (6): ALK, RET, FGFR3, FGFR2, NRG1, ROS1
